Paper: PMC7372218
Source: Rummagene, which extracts columns of genes from supplementary tables. Genes are given as human symbols even where the study used another organism, and not in the table's order.

Column: jiaa248_suppl_supplemental_table-1.docx-0-Target_Marker
Caption: 0.94 (median, 0.89). The majority of IPP assays exhibited high R2 values > 0.8 (**Supplementary Table 1**)  Click here for additional data file
Genes (12): CD274 CD3D CD74 CTLA4 CX3CR1 IL10 IL18 IL1B IL1RN IL6 S100A9 TGFB1

Column: jiaa248_suppl_supplemental_table-1.docx-0-Reference_Marker
Caption: 0.94 (median, 0.89). The majority of IPP assays exhibited high R2 values > 0.8 (**Supplementary Table 1**)  Click here for additional data file
Genes (8): ACTB DECR1 FPGS GAPDH HPRT1 PPIB SDHA TRAP1
